Paper: PMC6393347
Source: Rummagene, which extracts columns of genes from supplementary tables. Genes are given as human symbols even where the study used another organism, and not in the table's order.

Column: Data_Sheet_1.docx-2-gene
Caption: to modulate incretin-dependent insulin secretion. Full results for the WFS1 interactions are shown in **Supplementary Table 6**  Interaction of WFS1 with incretin level related SNPs on multiple variables of insulin secretion (CIR, DI and (AUC Insulin (0-30)/AUC Glucose (0-30))) in 2929 subjects adjusted for BMI, sex, age, age2, insulin sensitivity (Matsuda-index)  Click here for additional data file
Genes (8): ABO, F13A1, GIPR, GLP2R, HOXD1, SLC5A1, TCF7L2, WFS1
